Paper: PMC10359806
Source: Rummagene, which extracts columns of genes from supplementary tables. Genes are given as human symbols even where the study used another organism, and not in the table's order.

Column: svn-2022-001907supp004.pdf-0-Unnamed_0
Genes (9): CLDN3, CLDN5, ESR1, ESR2, GLI1, OCLN, PTCH1, SHH, SMO
